Paper: PMC11873113
Gene lists read by software from the paper's tables and supplementary files (Rummagene). Names were converted to human gene symbols, whatever the organism studied; row order is not kept.

Column: 41467_2025_Article_56900.nxml-Table_1-Priority
Genes (20): CTRC FGF2 GPX7 HERC2 PSMC4 SUPT6H ABHD17B KLF6 EIF1B NEK4 YY1 SLC25A32 ALG10 MAPKAPK2 CHD8 TGFBR2 CLPP LMLN SLC25A29 MFHAS1

Column: 41467_2025_56900_MOESM5_ESM.xlsx-Primary_Screen_Hits-Unnamed_16; 41467_2025_56900_MOESM6_ESM.xlsx-Validation_Screen_Results_all-gene_symbol; 41467_2025_56900_MOESM6_ESM.xlsx-Experimental_siRNAs-gene_symbol
Genes (197): GCNT1 GSTK1 ATP1B3 SDSL PSEN1 FFAR4 SLC25A32 SIM2 CPM SLC6A6 CTRC CSNK1G1 CDK14 ZNF592 BRD4 EIF2AK1 SRD5A3 GNPDA1 TGFBR2 ACSL4 NHLRC1 TTYH1 RNPEP S100A6 MEX3A ATP5MC3 PHF1 EGR1 GPR17 KLF6 FXN FGF2 ACOT11 ELF1 XRN1 FBXO22 FBXW10 MXD4 DHX58 SUPT6H GPT2 AFF4 GAS2 ATP10A STK39 SLC6A9 CDKN2C MAPKAPK2 CDC42SE2 DDX39B MCL1 MARK1 SCNN1D LMLN SPR ABHD5 SLC31A2 CHD8 GPR153 TPTE BCAS2 SLC25A12 SCARB2 PDGFRA HPRT1 PPM1H UBE2L3 NDUFB1 LAG3 ALG10 UBE2K RLF ATG4C ACP5 TNPO1 RRAS CDK5RAP1 PSMD9 EPAS1 POU2F1 NGLY1 CDC42 PAOX AK2 EPHX1 CERT1 PPIP5K2 ALDH1L2 SHMT2 G2E3 PHKG1 DYRK1A PPM1D MLLT10 GANAB AQP3 SLC37A1 CACNB3 GPX7 CDK12 HECTD1 ABCA6 CHD3 TNPO2 CLPP SLC25A19 RNF208 UBA6 PCSK4 PLPBP IMPA2 PIAS4 GPRC5A RIPK4 SPNS1 PTPRO JUND NRDC EIF1B SLC25A29 HIRA DZIP3 CES2 CARD14 TAF1 PLPP5 CLTB PTPN9 BLMH ADGRF3 RUNX1T1 MFHAS1 BACH2 MYLK3 B4GALT7 OPA3 KLC1 YWHAG RASL11B PAN2 ANXA9 AKAP6 POLG2 KCNT2 PPP1R15B TMED1 ABHD17B LARGE1 AARSD1 TRIM61 BUD23 PSMC4 GPR146 FADS3 GPI GTF2H3 POU6F1 CLK1 UBE2G1 NSD1 ZNF267 CUL3 DTX3 AURKC CPS1 XIAP PKD2L1 PTGIR VAX2 CATSPER1 ADPRHL1 DDX54 S100A3 KCND3 PCCA AVEN HDHD2 B4GALT6 LARS2 HRAS PLAU FZD2 UBE2H PLA1A HR GLT8D1 SLC46A1 MRGPRF HERC2 PLD2 YY1 CATSPER2 UBE2O CTRL DCTD NEK4 GTF3C2

Column: 41467_2025_56900_MOESM5_ESM.xlsx-Primary_Screen_Hits-Unnamed_23
Genes (188): PIAS4 STK39 CDK14 FGF2 AVEN FBXW10 MFHAS1 BACH2 KCND3 PPIP5K2 ANXA9 JUND NSD1 KLC1 CHD8 ELF1 TMED1 CACNB3 GTF2H3 SCARB2 EPHX1 SLC37A1 DDX39B TGFBR2 AURKC NHLRC1 PKD2L1 ABHD5 SPNS1 ZNF267 FADS3 CLK1 EPAS1 FBXO22 GPR146 PAOX RLF B4GALT7 CTRL GPT2 CUL3 TNPO2 MLLT10 PPM1H EIF1B HPRT1 SUPT6H SLC25A32 PAN2 ADPRHL1 KCNT2 GPR153 SCNN1D B4GALT6 MRGPRF ATG4C GAS2 GANAB ALDH1L2 UBE2K RIPK4 RRAS YWHAG GPR17 XIAP SLC25A19 UBE2L3 UBE2G1 HIRA BLMH CDK12 HECTD1 NEK4 SRD5A3 RNPEP NDUFB1 CATSPER2 CHD3 SLC46A1 S100A6 UBE2H BCAS2 CLPP AFF4 RUNX1T1 CARD14 ZNF592 PPP1R15B CLTB IMPA2 GPI LMLN POLG2 TTYH1 SLC25A12 HERC2 SDSL CSNK1G1 GNPDA1 MAPKAPK2 PTPRO LARS2 CDC42 SIM2 POU2F1 MEX3A ATP5MC3 HRAS DCTD UBA6 EGR1 DZIP3 ATP1B3 EIF2AK1 CERT1 XRN1 SLC31A2 SHMT2 ALG10 TNPO1 PLD2 ACOT11 HR DDX54 RNF208 CDC42SE2 PLAU CATSPER1 CDKN2C CES2 CPM DHX58 AARSD1 G2E3 PHF1 PSEN1 PPM1D YY1 SLC25A29 NGLY1 SPR MCL1 PTGIR OPA3 TAF1 ACSL4 MARK1 GTF3C2 PCCA CPS1 FXN ATP10A AK2 GPRC5A POU6F1 TRIM61 MYLK3 CDK5RAP1 PTPN9 GPX7 BRD4 ACP5 GSTK1 PHKG1 UBE2O KLF6 GCNT1 VAX2 FZD2 PCSK4 AKAP6 SLC6A9 PSMD9 DTX3 DYRK1A PLA1A LAG3 CTRC RASL11B AQP3 PSMC4 SLC6A6 GLT8D1 MXD4 HDHD2 PDGFRA ABCA6 S100A3

Column: 41467_2025_56900_MOESM7_ESM.xlsx-Validation_Screen_Hits-gene_symbol; 41467_2025_56900_MOESM8_ESM.xlsx-Deconvolution_Screen_Results-Gene_Symbol; 41467_2025_56900_MOESM8_ESM.xlsx-Deconvolution_Screen_Results-Unnamed_11
Genes (69): FBXW10 SLC25A29 PSMC4 CDC42 HERC2 FGF2 CATSPER1 PCSK4 UBE2L3 MAPKAPK2 CTRC PHF1 KCND3 BLMH PHKG1 TNPO1 NRDC AURKC PPIP5K2 DCTD S100A6 CERT1 CTRL POU6F1 UBE2H AVEN CLTB SLC25A32 RIPK4 TNPO2 AQP3 NHLRC1 KCNT2 GPR146 B4GALT7 SLC25A12 TGFBR2 CUL3 PLD2 TAF1 PPP1R15B SPR PLAU STK39 ABCA6 SUPT6H UBE2O ZNF592 LMLN AK2 ALG10 GPT2 CLPP GPX7 BRD4 YY1 MFHAS1 ABHD5 PSMD9 EIF1B SLC46A1 SLC25A19 ATP1B3 TTYH1 NEK4 KLF6 ABHD17B DYRK1A CHD8

Column: 41467_2025_56900_MOESM10_ESM.xlsx-overall_repressed-id
Genes (655): PPFIBP2 CEND1 MCMBP TMEM97 ALPK2 NFASC HPS5 ERCC6L AXL SMC6 THBS1 EPS8 RASA2 KIF20A ANKRD1 CHSY1 RND3 MEST MCM5 OSMR CDC40 NASP MYOCD ATP8B1 EPG5 SOCS3 UBE2Q2 DLGAP5 GALC COL5A3 TRPC4 TMEM245 KIT OLFML1 ST3GAL5 ANAPC1 NLRP1 NUAK1 FAT4 TUBGCP3 AASS C12orf75 PTX3 CNN1 ITGA7 OXCT1 CIP2A FARSB TCEAL9 ZDHHC5 ZFYVE21 RNF41 POLR2G CLDN11 KLHL28 DLC1 SLC24A3 MFSD2A CDC25A ACAD8 SYNPO2L MARS2 TRAF3 RCC2 ADAMTS12 CD9 GPRC5B VHL NAP1L5 AURKB PSD3 TUBA1B WNT5A NPPB CDK1 PAPSS2 PRKCH PTPRQ SIMC1 LRCH2 FGF1 KDM2B POLQ MASP1 ATAD2 ALG13 DDAH1 FANCI PTGS1 IQGAP3 MBLAC2 MGAM HDHD5 CMIP DAW1 PTPRG CMKLR2 CPOX CS SCRG1 LRP12 SPC25 AGPS PIAS2 PITX2 EIF4EBP2 GALNT1 RDH5 NREP PUDP DIAPH3 CACNB4 CCDC43 CABLES2 BFAR UBE2G2 FGF14 CDK2 ANO10 MYH10 PLK1 TMEM126B KIRREL3 VASN UBE2T SLC16A2 SERPINB2 HUNK PIP4K2A UBE2C BRIX1 MCM10 CHST3 FBXO28 KIFC1 PCDH18 SLC17A5 TRAPPC4 TMC3 CDKN2C BIRC5 CCL11 HMGB2 SECISBP2L PRUNE2 FKBP1B USP53 SCUBE3 TMPO TACC3 MT1E CCNYL1 COL3A1 CSE1L CDC42 RPS6KA2 UACA M6PR RAD51AP1 SLC11A2 KIF11 DUSP14 C1QTNF5 CLCN5 STK17B GDF5 KRT14 GDF6 SLC9A6 SLC7A6 SOD1 CDC42EP3 AMIGO2 GNB4 B4GALT4 SYDE1 IGIP HSPD1 CCNB2 SCN3A SNAI2 PLCL2 LRRN3 FOXM1 MTHFD2 KRT80 HAPLN1 NLGN1 UBQLN1 SLC41A1 SCN2A EIF4G2 EVA1A MATN2 PFKP SEL1L3 TENT4B PLEKHM1 GFPT1 ADORA2B KIF14 SPTLC1 PRPS1 RBMS3 CCBE1 PDIA4 ZNF469 TUBB ZC3H7B RAD21 DDX19A PIM1 LMAN1 GBP3 PALLD GEMIN5 NIPAL3 CDC27 ADRA2A ALCAM CAVIN2 CCNA2 NRN1 PRC1 POLA2 NRP2 TMEM130 ARL2BP SEMA3E GYPC ASF1B TENM3 CDCA2 SLC25A23 TMEM87B DNAJC18 PAICS CXCL6 WSB2 ITGB8 CCND1 CKAP2 ANLN RECK OAS2 CENPM SMARCD1 LMNB1 SCN9A EBF1 PGAP4 ADAMTS3 KCNQ5 BEX1 WIPF1 KPNB1 RAPH1 KRT7 CKS1B MKI67 GPR176 ADAM12 VCL ARID5B PPP1R15B CDCA8 TFRC FADS1 SHCBP1 VCAM1 RELCH FHL2 XPO5 NDST1 GDF10 IL33 MEOX2 MAP4K5 ALDH18A1 BNIP1 SNX25 SEL1L JADE1 SYT11 SLC25A3 CHSY3 SMPD1 MPZL3 WWP1 ITGA10 CFL2 ERCC2 ABHD17B AMOTL2 SEPHS1 BLMH INTS14 C1orf198 CDC45 THBS2 DRAP1 IL1R1 EAF1 VASH1 CLDND1 NGF LNPK SLC35D1 WASF1 JDP2 PRIM2 TBC1D4 PSG4 WASHC5 RPUSD4 UHRF1 ROS1 ZFHX4 TMEM138 IL6 POLR1E GGCX COL14A1 TTF2 GXYLT1 RCAN1 LMO7 KDELR2 GBP1 ZNF697 CENPK INKA2 PRKAR2A NID2 TNC PIEZO1 FST TLR4 BDKRB2 GLS MICALL1 MAD2L1 NCAPD2 ARF4 ERRFI1 TDG INHBA CYP2U1 AHNAK COL1A1 SUCLG2 NCAPG2 SLIT2 DDX21 KIF20B CDCA5 STARD4 ITGA4 THY1 SLC8A1 PRKD1 SCD ACSL4 SEPTIN11 GSTM2 PSG5 MAN2A1 CCN1 PRKCA PLOD2 BLTP3A KRT18 IPO5 EIF4EBP1 TK1 ROR1 PLAT BICC1 C4orf46 LOX PBK ZEB2 RTN3 GNPDA1 ECT2 ANGPTL2 TTK GINS2 DUSP1 PM20D2 HEATR1 ADGRB2 NOLC1 PRAG1 GNG12 PDGFD MAPK7 NAA40 PUM3 LDB2 SERPINE1 HACD3 EDC3 PIP5K1A CCN4 CRYBG3 LMCD1 TPM4 SLC6A4 ANKRD28 CYTH3 F2RL2 NRSN2 DSE KNL1 ITGBL1 FRMD6 ZWINT SACK1D DAAM2 SKA1 TMED2 ATP8B2 CACNA2D1 CENPQ PKIA MCFD2 SEC23IP APAF1 DCAF13 MINPP1 USP12 PLA2G4A CTPS1 MGARP TMEM237 NUDCD1 AURKA CDC20 LRRC15 NUSAP1 UCK1 MTPN SAA1 MZT1 COL12A1 TMEM178B PRDM4 ZNF655 CIZ1 SKA3 CALU NEK7 FAM180A NUS1 CAMK1D STAC LDHA SUV39H2 SEC22B TMEM129 CCNB1 CLCN4 IL17RD ENPP2 SPAST FZD4 ELK3 CXCL1 FERMT2 RAP2C RAB1A DISC1 PDE1C SEPTIN10 CKAP2L CERKL PPP3CB HNRNPAB RNF150 ENPP5 TSTD2 MCM4 ANO6 POM121 RNF10 SMC2 STC2 PDGFC CERS6 THUMPD1 WASHC4 AFAP1 PSMB9 STK32B KIF4A SNAPC1 SORBS2 VSIR LARS1 ANKRD52 ZFPM2 VGLL3 DDX18 STX1B PDGFRB OLFML3 FBXW11 PRKAG2 LMOD1 MCM2 CCT8 TNIK CDCA3 ZNF804A ECI2 NTN4 SLC4A7 LPAR1 MTMR1 RXRA DNAJB4 NEGR1 KCTD20 SEMA5A LOXL3 TCF19 ASPM CCDC80 ACTR3 TOP2A NEMP1 COL5A1 LOXL1 PDK1 SULF1 SLIT3 TRIP13 CAV1 TYMS EXO1 JKAMP EDIL3 CAT KCND3 FKBP15 TRAK1 ORC1 KIF23 MGAT5 ACTG1 TMX1 EML4 HIF1A HHIP RAD54L MYO1B KCTD5 REPS1 CEMIP DKK1 ZFTA SLC25A5 HELLS PTPN1 TXNDC16 RRAS2 CDON PLEKHB2 IFIT3 GPRASP2 NR2F1 YRDC HYCC2 ADAMTS1 GALNT7 MPRIP LRRC59 C2CD2 TIMP3 ME2 ARMCX5 GPX8 ELOVL4 FLNC ARF3 CHST14 TERF1 FAM216A ADPGK MYBL2 DDIAS MRGPRF TUBA1C SGK1 PRPF8 TAGLN DMD HAS1 STXBP6 MAGI1 GPR107 EHD1 EHD3 FBLN5 CBL FZD7 KCNMA1 FHL1 MIB1 NUAK2 LRRC32 ABHD10 CORO1C OXTR GPRC5A PSAT1 STARD5 ACTA2 CDH4 SAA2 RRM1 SYNPO2 SERPINH1 SMYD3 CRACR2A AMPH PRR11 CEP55 TMEM248 MEX3B TCAF1 UTP20 NUF2 ARSI GTSE1 UNG POGLUT1 TRAM2 KIF2C STAMBPL1 TPM1 LPCAT1 ZFP36L2 TAF9B NAGPA UBE2L6 HMOX1 IPO7 ENO2 NYNRIN PLS3 CALD1 MYOF TEAD1

Column: 41467_2025_56900_MOESM10_ESM.xlsx-overall_repressed-gene_name
Genes (653): PSAT1 F2RL2 ARSI GNPDA1 SCUBE3 PITX2 RNF10 CLCN4 ITGB8 NLRP1 TENT4B KCND3 TCAF1 HAPLN1 SPTLC1 NAA40 FBLN5 STXBP6 KRT80 NRP2 NUAK1 SLIT3 ECI2 NDST1 DIAPH3 CENPK MAP4K5 CAV1 SYDE1 CDC20 TMEM97 UBE2Q2 ENO2 SOCS3 ANKRD1 EPS8 ELK3 CMKLR2 EHD1 C1QTNF5 ADAM12 CCT8 PBK IL17RD WASHC5 ENPP2 TRIP13 CCND1 MT1E RRAS2 ANKRD52 CCNA2 EDIL3 ANO10 OLFML1 CKAP2 ST3GAL5 PPP3CB ROS1 TUBGCP3 TUBB SCN3A EVA1A ARID5B NOLC1 PDGFD PALLD ATAD2 OAS2 MRGPRF LMOD1 CHST3 CDK1 TRAM2 SYT11 MAN2A1 PDE1C ACAD8 PLCL2 SNAI2 DDX21 MCMBP COL1A1 TLR4 LRRC59 GEMIN5 CFL2 STK32B UBE2T C4orf46 SLC24A3 ELOVL4 RAD54L WASF1 HYCC2 RAPH1 GSTM2 C1orf198 ALPK2 CLDND1 ABHD10 IL33 LMO7 EIF4EBP1 UHRF1 LOXL3 RPUSD4 KIF23 MKI67 PRDM4 CCDC80 ADAMTS12 SLC6A4 CPOX ZNF804A MEX3B RAD51AP1 HHIP GINS2 POLQ GPRC5B TTF2 VHL CAVIN2 SMC2 PIM1 TACC3 PRKCA CCN1 KIRREL3 CBL SOD1 ERRFI1 PRKCH VCAM1 TENM3 TMPO POLA2 SLC7A6 CENPQ TUBA1B PDK1 MCM4 FERMT2 MPRIP PRR11 HELLS ANGPTL2 EDC3 CEND1 KIFC1 SHCBP1 HSPD1 CD9 MYOCD IL1R1 PCDH18 CYTH3 PRPF8 HMOX1 PDGFRB SCN2A GYPC SMARCD1 LMCD1 DLGAP5 TBC1D4 NRN1 KCTD20 UBQLN1 SLC9A6 TMEM129 COL14A1 NTN4 WASHC4 KCNMA1 CDC42EP3 NGF GPRASP2 PIP4K2A IQGAP3 GGCX CMIP CCN4 ZC3H7B KIF20A CRACR2A DSE TMEM138 MYH10 NID2 COL5A3 LDB2 ADAMTS3 ZNF469 SIMC1 LOX CCDC43 PKIA UBE2G2 SMC6 MARS2 SLC17A5 KDM2B PRPS1 ERCC6L PLOD2 MTPN CLCN5 THUMPD1 FZD7 PLEKHB2 MEST POGLUT1 EPG5 TMED2 M6PR UBE2L6 BDKRB2 ZNF697 UACA TDG CDC42 NREP C12orf75 NRSN2 DAAM2 PPFIBP2 PGAP4 EXO1 SLIT2 SPC25 FHL1 KIF2C MFSD2A CDK2 COL5A1 RDH5 PTPRQ DKK1 POM121 NFASC SGK1 MYBL2 GNG12 RXRA GDF6 COL12A1 ADORA2B CCNYL1 MINPP1 C2CD2 JDP2 PTPN1 TPM1 PLK1 FKBP15 NEGR1 VASH1 ACTA2 FADS1 FST FHL2 LRRC15 PFKP ACSL4 ERCC2 PLS3 IL6 ATP8B2 STC2 KCTD5 SEMA5A ZFYVE21 ECT2 CDKN2C PRAG1 ASF1B KIF14 TNC VASN APAF1 MCM5 KCNQ5 SNAPC1 SLC25A5 FAM180A LRP12 SEMA3E RRM1 SORBS2 THBS1 FOXM1 AGPS PIAS2 MYO1B IPO7 SLC41A1 PDIA4 SLC8A1 AMOTL2 STARD5 SLC35D1 MTHFD2 RAD21 SERPINH1 CEP55 CDCA2 CABLES2 PSG4 NR2F1 MTMR1 LRCH2 CALU DDIAS ARF4 TAGLN KIF11 RCAN1 SUCLG2 TSTD2 NLGN1 DUSP1 KIT NUF2 DDX19A SEC23IP INKA2 GTSE1 ASPM THBS2 OXCT1 RAP2C ROR1 CACNA2D1 SYNPO2 SACK1D GFPT1 PSG5 PTX3 EIF4EBP2 PIEZO1 INHBA MASP1 SAA2 RTN3 STK17B CENPM OXTR LRRN3 CHSY3 DLC1 AURKA CDC40 FGF14 TEAD1 LOXL1 RPS6KA2 AURKB CCNB1 CS RAB1A TOP2A PDGFC ITGA7 CNN1 SLC16A2 NEK7 TMEM87B AMIGO2 CLDN11 ALG13 TCF19 CCNB2 VCL CHST14 SMYD3 TMEM178B GNB4 PSMB9 FANCI PPP1R15B CYP2U1 WIPF1 TIMP3 ABHD17B ADPGK POLR2G CSE1L SNX25 ARF3 FZD4 ZFP36L2 SUV39H2 KRT7 ARMCX5 STX1B NUAK2 MGARP HEATR1 CKS1B MIB1 TNIK LDHA GLS POLR1E ACTG1 ANAPC1 PUM3 CKAP2L MGAT5 DRAP1 DNAJC18 MGAM SERPINB2 CORO1C CDON NUS1 NUSAP1 MCM10 ALCAM PRC1 PIP5K1A TMEM248 OSMR CXCL6 HMGB2 TMEM126B TAF9B ATP8B1 CAT HDHD5 BIRC5 ZDHHC5 HPS5 RCC2 TMEM237 RNF41 SAA1 SEPHS1 CAMK1D TMEM245 TMX1 ACTR3 PLAT TRAPPC4 YRDC GPR107 HAS1 DCAF13 DISC1 IFIT3 NAGPA VSIR HACD3 CEMIP TRPC4 LPAR1 RASA2 KIF4A FAM216A RELCH MCFD2 REPS1 DMD CCL11 TERF1 LPCAT1 LNPK WWP1 USP53 KRT18 PRIM2 NIPAL3 ZNF655 SMPD1 TFRC SCD ZFHX4 EAF1 GALNT7 CDCA3 OLFML3 MAGI1 PTGS1 ZEB2 MZT1 MAD2L1 FBXO28 DAW1 HNRNPAB HIF1A PTPRG CTPS1 WSB2 KNL1 NCAPG2 SLC11A2 HUNK SEC22B SEL1L STAC CDCA5 LMAN1 GBP3 BNIP1 JKAMP ALDH18A1 TK1 FRMD6 EIF4G2 TYMS PM20D2 GPR176 PUDP STARD4 RND3 UBE2C GALNT1 CACNB4 KDELR2 GPX8 B4GALT4 FLNC ME2 NASP STAMBPL1 KPNB1 GPRC5A ENPP5 UCK1 CXCL1 ANKRD28 SPAST AXL SKA3 CDH4 GXYLT1 ZFPM2 NUDCD1 USP12 LRRC32 MATN2 CDC45 PSD3 ZWINT TXNDC16 RNF150 DNAJB4 CIP2A DDAH1 PLA2G4A ADGRB2 FARSB TRAK1 PRUNE2 TMEM130 FKBP1B ANLN MAPK7 IPO5 SKA1 XPO5 TCEAL9 ANO6 GDF10 CDCA8 ADAMTS1 EHD3 JADE1 CCBE1 MBLAC2 ZFTA BRIX1 FGF1 CERKL CALD1 ITGA10 NEMP1 CIZ1 UTP20 MICALL1 MEOX2 TTK ITGBL1 PRKAR2A MPZL3 ADRA2A BFAR NAP1L5 IGIP TUBA1C UNG SLC25A3 GDF5 ARL2BP RBMS3 BEX1 SYNPO2L AFAP1 SLC25A23 EBF1 TPM4 CDC25A SLC4A7 KLHL28 TRAF3 BLTP3A CDC27 WNT5A AMPH DDX18 ITGA4 FBXW11 MYOF AHNAK LMNB1 LARS1 FAT4 THY1 COL3A1 KRT14 SULF1 SCRG1 MCM2 DUSP14 SECISBP2L INTS14 SEL1L3 KIF20B GBP1 AASS SCN9A ORC1 CHSY1 NCAPD2 GALC NPPB PRKD1 NYNRIN RECK CERS6 PRKAG2 BICC1 CRYBG3 PAICS EML4 BLMH SERPINE1 PLEKHM1 PAPSS2 VGLL3 TMC3

Column: 41467_2025_56900_MOESM10_ESM.xlsx-overall_activated-id
Genes (320): PLPP2 RFK TK2 ROBO4 ZC2HC1C LYPD3 ISLR2 IL17RD SOX4 CPT1B DSTYK NLK PSKH1 CHST1 MMP3 PIK3IP1 CAMSAP3 SLC37A2 NEK11 MTHFR DDIT4L UBALD2 ZNF274 SERPIND1 MDK CAMK2N1 OXSR1 SH3YL1 LIPG H2AC25 TMEM26 CFI GRB14 IQSEC2 FMNL1 GPRC5A FHOD3 SH2B3 RNASE4 ZNF467 ABCA7 TCF7 ARRDC1 SERPINF1 RASGRF2 TSPYL4 BBS10 TBX3 CHPF ALDH3B1 NPR2 ANKH MILR1 LMLN SMOX FDX1 JUND ARHGAP27 OAS2 NEU1 CSAD LTB4R PRAG1 MPZL3 IL1A AGO4 SMIM13 NMRK1 EPS8L2 OCEL1 FBXO6 HMOX1 B3GNT5 RHOF EPB41 SACK1H SEZ6L2 CCDC88B BLOC1S5 FER1L6 DDAH2 POLE3 SYNGR2 MYD88 EML2 FLVCR1 OLAH MMP14 ROBO3 ABCC3 CHST6 ZNF425 ADIPOR1 CMTM4 CST1 SAA1 PLXNB1 TLCD1 ATP13A2 PLP2 SELL NES DMKN MC1R RAC2 SLC46A3 TGM2 H2BC5 H2AC11 PSMB9 DDR1 HDAC4 GCA DPP7 ARHGAP20 CALCRL RAB27B RAC3 TSPAN13 NEIL1 PIK3R3 TMEM132A PLA2G4C LAMA3 PLPP4 CDH4 CYP2S1 GTF2IRD1 PIP4K2C MMP15 SEL1L3 SLC43A2 ADRA2A CBX7 SHH SAT1 THBD LRP11 SCD TMEM97 MAPK13 KCNK6 RBP1 NECAP1 MAML3 PGGHG ALS2CL OCIAD2 ZFP36L1 DHRS7 FKBP1B AKAP6 CDKN2B SPSB2 CCDC71L TMEM140 S1PR1 DPY19L1 CIMAP1B SAA2 COL8A2 SEC11C IL33 FRMD3 ANKRD29 LENG9 DUSP6 TM9SF3 TEF KRT19 ORAI3 H2AC6 ZFHX3 PELI1 JARID2 TSPYL2 KRT15 B4GALNT4 NKAPL CD9 SERPINI1 TNFRSF25 R3HDM4 ALDH1A3 C3AR1 DBNDD1 PLEKHG4 GCH1 PRTFDC1 ALDH1A1 RBM7 ZNF672 PLEKHG5 SNAI1 DDX60 NDUFA7 CYSTM1 HTATIP2 ACAP3 TBC1D2 RNF128 WNT9A PRKCD SLC26A6 FADS1 RBKS CPXM2 ACADVL CNIH3 RESF1 STK38L EZR BLVRA IGIP PITPNM2 PTGR2 SPP1 TOR4A COL13A1 SSH3 HSPA1A FBXL8 PBXIP1 CHIC1 RNF13 STMN3 SEMA7A CIART STOM CDC34 KRT7 ANO9 TIPARP ABTB1 LAMA5 CHST12 ABHD3 CTXN1 RETSAT DPM3 ANGPTL2 CITED4 LPCAT2 ACKR4 STN1 ACSS2 COXFA4L3 KIFC2 JAG2 GBP5 ZNF577 TNFRSF11B PITHD1 SOX17 GAA MTMR11 UPP1 BMP2 NR1D1 MICAL1 TGFBR2 DUSP23 TMEM130 BMF RGS2 CEBPG EEIG1 SREBF1 CARNMT1 BAIAP2 MAPKAPK5 SLC9A3 PLEKHM3 TRIM69 STARD7 KRT18 HS3ST3B1 TRIB1 LAT IFIT3 CSNK1E SAV1 NPTXR JUP LAMB3 SCARB1 H2BC8 SMAD7 SERPINB1 S1PR2 PKIA CAVIN3 LYPD5 TIGD7 RILP SEMA4B ARHGAP44 GPX3 PLCD3 PHETA1 CPM SPSB3 ENPP5 STING1 NACC2 TYMP POC1B LMO2 SLC27A3 HS3ST3A1 CHORDC1 SERPINB2 PLEK2 SCML1 DBP TSPYL5 SNCG PIGZ VIPR1 PITPNC1

Column: 41467_2025_56900_MOESM10_ESM.xlsx-overall_activated-gene_name
Genes (319): ARHGAP44 TRIB1 CTXN1 STARD7 COL13A1 RAB27B CNIH3 SHH H2AC19 HS3ST3A1 DPP7 PLEKHM3 SH2B3 EPB41 ARRDC1 ACAP3 SLC37A2 OAS2 SLC26A6 PITHD1 ABHD3 FMNL1 RNASE4 DBP CARNMT1 LAMA5 SERPIND1 POLE3 PIGZ LMLN TGM2 PITPNC1 ROBO4 LRP11 RAC2 PIP4K2C PLPP2 FKBP1B CALCRL DDR1 NMRK1 GCA ANKH MMP3 LYPD5 JUND CDKN2B SSH3 JAG2 SOX4 PLCD3 UPP1 BBS10 RBKS JUP CSNK1E RETSAT PTGR2 DBNDD1 TGFBR2 DMKN PLXNB1 MAML3 DDX60 ZNF425 MC1R CCDC88B MILR1 RILP COXFA4L3 ABCA7 FER1L6 ZNF274 ZFHX3 LPCAT2 KRT15 SERPINB2 RFK MMP14 SMIM13 IGIP FLVCR1 MAPKAPK5 WNT9A GCH1 PITPNM2 B4GALNT4 CSAD TSPYL4 OXSR1 FBXO6 TBC1D2 FBXL8 TCF7 NACC2 NEIL1 C3AR1 SREBF1 SPSB3 SAT1 NEU1 HMOX1 CHPF PIK3IP1 RBM7 SEL1L3 STING1 BAIAP2 IQSEC2 TNFRSF11B MTMR11 SLC43A2 HDAC4 SEMA7A DHRS7 THBD ISLR2 RGS2 ADIPOR1 NEK11 CFI NPTXR GRB14 NES CBX7 PBXIP1 H2AC11 CAVIN3 STOM SEC11C LAMB3 NLK CPXM2 CD9 HS3ST3B1 SERPINI1 SCARB1 DDAH2 RNF128 KRT7 LTB4R PLEKHG5 CCDC71L SLC9A3 COL8A2 S1PR1 JARID2 ANO9 BMF TBX3 FDX1 CST1 PLPP4 TOR4A ALS2CL ZNF672 S1PR2 GAA BLOC1S5 CPM MMP15 ZNF467 ALDH1A3 OCEL1 FRMD3 AGO4 CHIC1 PSMB9 ABCC3 MDK NDUFA7 MICAL1 SACK1H GPRC5A CHST6 DSTYK ARHGAP27 DUSP23 SYNGR2 DUSP6 RNF13 MAPK13 GPX3 TIGD7 CAMSAP3 CDH4 PLP2 ACADVL KCNK6 PLEK2 TMEM130 TNFRSF25 BMP2 LAT MTHFR SELL TIPARP SEMA4B CEBPG ALDH1A1 CPT1B ARHGAP20 EEIG1 ATP13A2 MYD88 CMTM4 OLAH RAC3 CYP2S1 ANKRD29 IFIT3 EZR ZNF577 SH3YL1 TSPYL5 CHST12 CITED4 ENPP5 TM9SF3 HTATIP2 AKAP6 SLC27A3 H2AC6 SCML1 UBALD2 MPZL3 SAA1 DPY19L1 RBP1 CHST1 SERPINB1 VIPR1 PRKCD RASGRF2 IL1A ALDH3B1 SCD ACSS2 NECAP1 PIK3R3 IL17RD H2AC25 R3HDM4 TMEM97 LYPD3 CAMK2N1 ABTB1 TMEM26 CHORDC1 ACKR4 RHOF ANGPTL2 TSPYL2 PGGHG TRIM69 EML2 CYSTM1 BLVRA PELI1 SNAI1 TK2 NR1D1 SEZ6L2 H2BC5 PSKH1 PRAG1 SMAD7 LMO2 GTF2IRD1 HSPA1A SPSB2 CDC34 ZC2HC1C SMOX PLEKHG4 PKIA FADS1 CIART LAMA3 STMN3 SOX17 TSPAN13 PHETA1 TYMP POC1B SPP1 OCIAD2 STK38L LIPG SAV1 TLCD1 LENG9 IL33 TEF ORAI3 KRT19 ZFP36L1 RESF1 SNCG KRT18 TMEM132A DDIT4L ADRA2A STN1 FHOD3 NKAPL PLA2G4C SLC46A3 PRTFDC1 SERPINF1 GBP5 ROBO3 DPM3 KIFC2 SAA2 B3GNT5 EPS8L2 CIMAP1B TMEM140
